Paper: PMC12433060
Source: Rummagene, which extracts columns of genes from supplementary tables. Genes are given as human symbols even where the study used another organism, and not in the table's order.

Column: tp-14-08-1888.nxml-Table_3-Gene
Genes (22): MAGEC1, MUC3A, PDS5B, PRDM12, NBPF10, MUC6, FAP, TAF4, HLA-DRB5, THAP4, GOLGA6L1, KIAA0319, SRRD, NBPF1, PDE4DIP, HCN2, FOXI3, GNA12, ALDH1B1, PLEKHH2, EYA1, NPTXR

Column: tp-14-08-1888-supplementary.pdf-0-Unnamed_2
Genes (21): FAP, NBPF10, PLEKHH2, MAGEC1, HLA-DRB5, KIAA0319, FOXI3, MUC3A, THAP4, NPTXR, PDS5B, NBPF1, HCN2, SRRD, GNA12, ALDH1B1, PRDM12, MUC6, TAF4, PDE4DIP, EYA1
